Paper: PMC5796144
Source: Rummagene, which extracts columns of genes from supplementary tables. Genes are given as human symbols even where the study used another organism, and not in the table's order.

Column: ijms-19-00195.nxml--Targeting_Site
Caption: method of surface functionalization varies according to the final application of liposomal formulations (see **Table 1**)  Surface engineered liposomes functionalized with targeting ligands for solid tumor therapyEGFRHER2CA-IXMT1-MMPVEGFR2Mitochondrial targeting; higher accumulation of payload in mitochondriaMitochondriaMitochondrial targeting of A549 cancer cells and pH responsive liposomal system
Genes (5): CA9, MMP14, EGFR, KDR, ERBB2
